Paper: PMC6949028 (part 1 of 3)
Source: Rummagene, which extracts columns of genes from supplementary tables. Genes are given as human symbols even where the study used another organism, and not in the table's order.

Column: elife-52004-supp3.xls-TableS3-ENSG
Caption: et al., 2018 (see Materials and methods, Figure 1—figure supplement 1 and Supplementary file 2–**3**)  Marker Genes identified for each cell-type.The columns represent: 1) Cluster or cell-type name, 2) Ensembl gene identifier, 3) Gene symbol, 4) pct.1: percentage of cells in this cluster where the feature is detected, 5) pct.2: percentage of cells in other clusters where the feature is detected, 6) log fold-change of the average expression between this cluster and the rest, 7) Nominal p-value, 8) Adjusted p-value (Bonferroni)
Genes (2379): TINAGL1 OCLN SEL1L3 ICAM1 FAM110A MAP3K5 CDK6 IL33R ATP5F1B DNAJC1 SLC38A9 SLC39A7 PTGER2 ESRRG TREM2 SAT1 SLC4A7 CAMTA1 CAPN6 ZNF106 FCGR2A EHF ALDH4A1 MRPS18A SIAH2 IGF1 TXN GLUL EFHD1 MS4A7 SMIM30 PLS3 NR4A2 NUCKS1 SLC49A4 CTSA G0S2 CLEC7A AIDA KANK2 LIMS2 FRMD4A SELENOP CD53 AP3S1 ZNF292 EBPL ANAPC13 DLD DARS1 HCFC1R1 LAPTM4A UGT2B7 CCPG1 ARLN DNM2 AHNAK PLD3 NFE2L3 NPTN BNIP3 SHC1 B3GNT7 HYAL1 LAMP1 DUSP1 GALNT15 CAVIN3 MAL2 SPART HOXB6 P2RY14 IQSEC1 PLEK CPM CRACR2B C1QTNF6 CEBPD EPAS1 RTL8B IFI16 ARPC1A CHP1 C12orf57 C1orf54 HMGN2 SLC6A8 COX4I1 SSR4 RBP1 TIMM13 LGR4 UGP2 ELOVL1 OLFML3 UBL3 SDC1 H2BC12 APOE LOXL2 SMAGP SPINT1 FXYD3 BRK1 GH2 RPS3A ADAM19 ISCU VWCE CLU WBP2 BMP7 STOM MEDAG HOXD11 GMFG PLAGL1 TNS1 EMILIN2 TDRP PDLIM4 PKIG ALDH2 CRADD ADD1 NFKBIA NDN LY96 NRN1 VCAM1 ELF3 NEXN CD81 MAF GM2A C1S LARP6 MDFI GYPC TUBB BRI3 PSMB1 ITGB5 UBAC1 ARSA FILIP1L FXYD6 RPL26 PAPPA2 SBSN UQCR10 ISG20 FZD6 FADS3 TBX1 ACTN1 ATP6AP1 STARD10 LHFPL6 LRP1 MAFF ZFP36L1 SLC26A2 PRELP ZNG1A CXADR PRDX1 GPX1 WNT5A GAS1 NAV1 SECISBP2L EMCN ECH1 REEP4 LEPROT ACTG1 NDUFB7 C1QB S100A6 COMMD4 RPL31 IRF8 ID4 MRPS33 YIF1A LRRC8A TAX1BP3 AFAP1L1 ANGPTL4 ANXA11 SLC39A13 WT1 POLR1F FAM114A1 ARL3 PDZK1IP1 IFITM1 YWHAH APP PSG5 SPARCL1 CATSPERZ CTTN NBAS TMED3 RETREG1 PGM2L1 IDH1 ZFP36 ADIRF SPTSSA LAPTM5 GNAI2 IFI27L2 IER5 STC1 FIS1 ANXA3 NENF FERMT1 GCM1 IL15 PDE2A RPS8 RPS9 CERS6 C2CD4B POLR2I PLPP3 ENPP2 RPL27A TMSB4X LLGL2 CHCHD10 SERINC3 SLC24A1 JUN CYYR1 ISM2 C1QTNF1 RABAC1 CD248 CTSW VSIG4 GPRC5B SERPINE1 S100A16 SPINT2 HSD3B1 RPS21 ATP6V1E1 WNK1 BMP5 ITFG1 RCAN1 ERRFI1 YAP1 PLPP1 SLC12A8 ALDH7A1 AKR1C3 PAGE4 RAB1A RPN2 GRAP COXFA4 DUSP23 ADAM12 MYL6 MASP1 HM13 CDH11 WWTR1 NEDD8 OBSL1 CRABP2 SLX9 HTRA3 MFAP4 COL6A2 MPC2 TGFB1I1 ADAMTS6 LIFR FN1 TCTN3 B9D1 ACADS MFGE8 LGALS1 UPK1B STRA6 TMBIM4 SEC11A TPM2 IRX2 TMEM176A BZW1 S100A4 SRCAP PROX1 MBNL2 CCL2 SNAP23 COL4A2 FAM184A PDLIM7 HEXB TJP1 RHEB CORO1A MYCT1 UQCC2 RNASE6 MATN2 ATP5PD LDB2 S100A14 TCEAL3 RPL34 GPRC5C CLMP RRAS CENPX PDCD4 TCF4 PSMD14 SMTN SYNGR1 SYNM PEG3 VSIR SOCS3 MT1A TYMP JPT1 SSR2 HSD11B1 RAB32 IRF1 AKTIP ACTB PRRX1 CAVIN1 ADRB1 LUM SF1 CLIP1 RPL8 SLC43A3 ARL2 NOG TNFRSF18 RCN3 PHACTR2 PRL CADM1 DSTN RAD50 HLA-DRB1 NDUFAF3 SCP2 SRI ARC GNB1 GPR157 COX7A2L NUDT4 GSTM5 IRF3 ADISSP PSMD4 PDIA4 IGFBP1 RHOD BEX3 SASH1 CDC42EP5 TREM1 TAGLN2 SERPING1 MICOS13 PRR5 PI3 CSH1 AGTRAP MIF KRT7 L1TD1 FAT1 TMED2 FLNA SYT8 MMRN2 CTBP2 NUCB2 C2 CTSC DAB2 CPB1 TACC2 EIF3L TP53I3 DPYSL3 LAP3 SLC40A1 ZNF516 EMC7 AHCYL1 PTPN12 VPS28 TEX30 MAMDC2 CAMK1 MYH14 RPS18 LPCAT1 SPTBN1 PHPT1 CD276 TOMM34 MSX1 EIF1 SLC7A6 FLNB SSR3 HTATIP2 TSPAN13 TSHZ2 MAFB LTBP1 PRDM1 FAM3C MFSD1 TCEAL8 BASP1 RHOG SOD3 ASAH1 PRPS2 SWI5 HNRNPA1 ABI3 PTPRE TSPAN7 SULF2 MGST2 KLHL5 HEBP2 P4HA3 NTAN1 NFKBID TMEM98 FAM229B RAB17 CPNE8 GBP1 EIF4EBP2 FOS VIM H1-2 EMP2 TM2D1 CDCA4 TIE1 TMEM45A PGAP2 NUPR1 MAL AMOT LIMS1 STXBP6 MYL12B MLPH KIF21A PPP1R13L PLAUR MAGEF1 AKR1B1 SCARB2 ULK4 HLA-B RELN CTSV FXYD5 SPAG7 ERGIC1 TPPP3 ATP6V1B1 TSPAN1 MANF TNS3 PTGDS RORB DSG2 BMX SDCBP PAX8 ALCAM HCST WFS1 NPDC1 C19orf33 SNX3 A1BG SLC39A8 PEBP1 FOLR1 HAND2 CSF3R ACSS1 JPT2 CAB39L CRYZ ALAS1 SFT2D1 TGM2 FCER1G AK3 PHLDA2 PLSCR4 DPT AHCY BCAT2 TSKU UBE2K FLYWCH2 PPP1R14A SEMA3C NECTIN4 PPP1R12A RPL14 CLDN19 ROBO4 CAPS RGS2 HSD3B7 PPT1 SUN2 NDUFC2 SND1 LRP2 KCNN4 XCL2 TGFBR2 CLN3 LRP10 A2M XCL1 RHOB JUP ANAPC16 INHA URM1 ANO6 FGFR1 C1orf122 SRP14 MAPK3 SLC25A6 ALDOA NFKB2 TCEAL4 MYCBP CAT NET1 SLC37A3 C1R KLRC1 FTH1 NR2F6 OAZ1 PTPRF ABL2 COPS8 RAP1B ARPC1B RPS27L CAST GIMAP6 RCN1 CDKN1C GPNMB RNASEH2C LGALS3BP IL15RA SVEP1 CLEC4E ASCL2 CDKN1A PSG4 LMAN1 RPL13 GALNT18 DOCK5 DDB1 ADAM10 CLDN5 MORC4 HMGA1 DNPH1 LMCD1 DSP FEZ2 APOC1 MRPS6 PLOD3 IL7R CCDC107 ATP5ME YIPF2 VDAC1 COL15A1 SCCPDH UGDH VAMP5 NFIB TBCA OCIAD2 CCNE1 NEDD9 SPP1 PROK1 COMT DVL3 EXTL3 C1orf115 APCDD1 PLEKHH2 TCN2 INF2 TCIM ZYX CCDC25 SLC27A2 SLC19A3 ZEB1 LDHB KDELR2 ABHD14B MTLN TPD52 RPS19 HTRA4 PPIA EGLN2 PCNP PGM5 SLC12A9 COLEC12 UBE2L6 INSL4 GALNT11 STING1 EIF3E ENTPD6 PTPN14 BEX4 KANK3 GNAQ CDC42EP1 TMEM69 SLC39A4 ATP13A3 CLEC3B PSAP CNIH4 TRPC4 GZMA AFAP1 LIN28B RIN2 EVA1B SCARB1 MTCH1 KISS1 SLC35A3 TYROBP VGLL1 AOC1 HLA-DQA1 DDR1 POLD4 FAM3B RCOR1 FAM167B SLC13A4 PACSIN2 DLGAP4 SHROOM3 WDR13 SEMA6D S100A3 CST3 CYP19A1 RPL7A ELOB DLG5 CTSK MGAT5 SERPINE2 FBXO32 GADD45A ARL4D MOB2 VAT1 PRDX6 SELENOS IMPA2 SKAP2 PMVK ODAD3 PAEP RPS25 ECM1 IGFBP2 COX6C SPX DCTD HHEX ANGPT2 GABRE TMEM14A VASN EPHA2 CD59 MYH10 RASGRP3 NPW CP CCDC69 RPS23 CFD EEA1 SCAMP2 DAP TIMMDC1 TMEM208 ITGB1 NDFIP2 EREG GADD45GIP1 DDR2 CHI3L2 CNN1 PRDX5 PSG8 PFN2 NTHL1 UBTD1 STON1 QPRT HSP90B1 TMSB10 RPL28 APOO TUSC3 SLC16A12 CPVL TUBA1C GABARAPL1 ACTG2 ATP6V1C2 EVA1C KRT8 RHOJ IDH2 MAN2A1 SMOX PAICS TNFAIP1 PSMB8 SLC1A5 ERVW-1 BRD4 CUTA SINHCAF NHERF2 CHST2 WNT4 COL1A1 SDHC MAP1B S100A10 FDPS SLC6A4 FSTL1 PRSS23 PARD6G UCHL1 PPIF RBM47 P4HA2 ACKR2 NME4 TUFM GSTO1 ARF1 EPS8 SH3BGRL3 MT1X DDX5 MRPS34 SYNPO SLC44A2 RALA GNG11 HACD3 LVRN CD55 SLC13A3 GPR183 PDGFRB METTL27 COX7A1 MYC ZFAT ACVRL1 BNIP3L SPON2 FSCN1 NPC2 CYC1 CDH1 CEBPB SPRY1 GGCT CTHRC1 PEPD CSE1L SIK1 RHOBTB1 CDH5 ISYNA1 WWC3 CST6 TCTA KCTD12 SVIP NKG7 IL6ST FKBP2 LTBP2 TSTD1 CETN2 METRN COMP CUX1 HLA-F SLCO2B1 AOPEP BIRC3 RPL37 KANK1 BABAM2 RASSF7 REPS2 ARF4 PPIC CNR1 CDK2 SUN1 GUK1 SEC14L1 RMI2 CLCF1 NFASC MCRIP2 KLF9 COPZ1 RNASE1 TMUB1 RHOF PTPRCAP FBLN1 MYLK F5 SCNN1A BMPR2 RPL41 PDE4DIP DYNLL1 MT1E PPFIBP1 PKM GXYLT1 SERPINF1 MRPL40 ATP5PF CYBB OAS1 YWHAQ STS MSLN SBSPON ORMDL1 BLVRB DPP4 SRPX PER1 SMPDL3A HMGN3 FERMT2 FLT4 ANXA2 RPS27 SPHK1 CTSZ EGFL7 GNLY CREG1 TMCO1 DIPK2B CLIC3 SCOC CDS1 MRPS15 CLIC1 CD93 EFNB1 CD79A RPL12 TSPO DIO2 FADS1 PDLIM2 TMEM123 MKKS FOLR2 NID1 HSD17B2 SEC61B CAV1 INSR IFIT3 HEBP1 UNG MZT2B MMP2 FKBP1A HDGFL3 GSTA4 EPHX1 DEFB1 KRTCAP2 FOSL2 FBLIM1 UBE2A SLC18B1 SELENOF LSR DNAJB1 CDA CORO6 POLR2G TMEM14C IL2RB GAS6 EDNRB MRPL23 ARPC3 RAMP2 CHPT1 CIMAP1B SAA2 SUMF2 IGFBP5 DCDC2 REEP5 STUB1 ALKAL2 UACA GPX8 PSTPIP2 GSDME OSGIN2 UBXN1 RGS3 RPSA DMKN SMARCA2 S100A8 HIGD1A RPL36 RPL19 ETS2 PCBD1 HLA-DRB5 RPGR NREP PDCD6IP CLDN4 HMG20B BSG DNMT1 RPS16 SIGIRR CD151 BAMBI TACSTD2 TMEM263 GSTP1 RAB13 C7 SDC4 HGF SPATS2L LIPA GIPC1 SEPTIN11 ZEB2 PRELID1 ITGB4 TMBIM1 CFAP36 OLR1 FDX1 ESRP1 FOXJ3 LAYN SRGN CNKSR3 S100A9 SLC38A10 CD320 TALDO1 ALDH1A1 GDF15 NT5E LAMB2 AGR3 H2AJ ELK3 MEST RPS4X FCN1 CD14 OSBPL1A REXO2 ITPRID2 GATA2 ABRACL ANXA1 CCL21 CHMP3 PSG1 TBC1D10A PARVA AKAP12 IGFBP7 NINJ1 RPS12 PHB2 TUBA1B COX20 TMEM205 RDX CMTM3 PPP1CB CSRP2 EGR1 TNNT3 PLEC ERGIC3 PLTP IAH1 RPLP1 SH3YL1 TRAPPC1 PLAC8 ADAMTSL4 TFAP2C PLA2G7 CD164 JOSD2 RPL10 VASP NAXE TEAD1 TMED10 SDHD LRATD1 FBLN2 CD44 SHISA4 PALMD PEMT AGRN DUSP6 PAPOLA TSPAN5 TMEM40 RPIA VGLL3 ATP6V0B CFLAR YWHAG ADGRG3 FRY UPP1 NMT2 S100A1 NDUFA8 BST2 HLA-DMB ANXA4 ERLEC1 ACTN4 RBBP6 AP1S2 CLEC11A CAPN2 NXN GIMAP4 PLP2 DUSP10 SYNGR2 MRPS35 SNCA PTMS PNPLA2 NOTCH3 CD7 PLOD1 INMT ABI3BP IL1B IFI27 RPL24 REEP3 HMOX1 AIF1 CPXM1 SH3BGRL AGPAT2 ADAM9 PHYHIP TPM1 CCDC85B ISLR GUSB TPM4 MUC16 CTSL PLAAT3 UBC TIMP1 SHARPIN FGF2 CMTM6 MAP1LC3A PPP2R5C MPG MTARC1 RGS1 CCNG2 NCSTN RPL5 FAM241A KDELR3 OSTC WNT2 CREM IL1RN IL17RC FGF7 DEPP1 CBR1 EFEMP2 CSRP1 PTPRB LYZ LMO2 TNFSF10 SGK1 MCFD2 SEMA5A EFNA1 RASGRP2 C11orf96 MATK KLF4 FAP TMED4 RPS7 P4HB CYP1B1 AK1 SLC16A4 ECSCR IQGAP2 BGN CCL20 GSTM3 ALDH3A2 PTPRN2 CLTA CCN2 SMARCB1 TECR TMX4 COL16A1 RNH1 CLDN10 RPL7 KRT23 PNPLA8 NID2 BAIAP2L1 LPP ADAMTS1 LIMA1 YPEL3 RPLP0 PIM3 CTSD LMAN2 GAPDH UQCRFS1 AAMDC U2AF1 SEPTIN7 GREB1 ROR2 FUCA2 ESD TRIB1 REV3L TGFBI THSD7A MXRA7 TFDP2 ATP5F1E EGFL6 CKMT1B PRKCZ GRN BMP1 CHCHD5 ARGLU1 PTRHD1 PLIN2 RFK ASAP3 NAA20 BCAP31 SLC25A37 PKP3 PSMB2 ZC3H12A EMP1 DCXR TMEM134 ADAMTS2 RAD23B C19orf53 MSX2 ITM2B CHRDL1 EMILIN1 IRS2 UFM1 HES1 H1-0 RHOA PRLR LSP1 CCNC TMT1A ACOT9 CSF1R PLAT TLE6 CCDC50 MMP7 BBC3 SAA1 TNFRSF12A PRDX2 P4HA1 DUSP9 F8 DKK3 LIF TAGLN POLR3GL AADAC COBLL1 BCAP29 PPA1 OAF NTN4 RTKN ANAPC11 PRSS22 HSPA1B DDAH2 IPO5 CSTA PARVB CDO1 RAB31 CXCL1 HLA-E COX7A2 RAP1A BTBD3 CFL2 EGLN3 OTUB1 HSD17B1 HLA-DPB1 ATP6V1F HSD17B12 EPDR1 SEC62 DLC1 RWDD1 DCTN2 IFI6 CRLF1 CHMP1B ENG UBE2D1 FKBP7 C6orf132 HSP90AA1 HOPX PARP1 BTG3 PDLIM1 CAMK2N1 CHMP2A ATP1B1 LSM14A SERPINB1 FCGR1A VPS35L ITGB2 ITGA3 F13A1 VWF MRS2 NDUFA12 EPHB4 CNPY2 PRSS8 SH3GL1 GALNT7 SLCO2A1 ARHGAP29 MAP7D3 HINT2 SERPINH1 MS4A6A PHLDA1 HSPG2 BAG2 APMAP LSAMP IFI35 CHMP5 PPP1R15A HYAL2 PIPOX SYPL1 TXN2 COL6A3 PEF1 CSHL1 SMAD3 DAXX LST1 SFRP1 LGALS3 ITGA6 LMBRD1 DCN GADD45B MCM3 PCOLCE IL1RAP LAMA4 SLC16A3 GEM GCSH LAMA3 MPZL1 RTRAF LAMTOR4 SELENOM HDDC2 DPYSL2 ITGB1BP1 SLC39A6 LOX PGF GLIPR2 RHOBTB3 MRPL41 TMC5 PTGS2 TICAM1 DNAJB4 TM4SF1 TXNRD2 NRK C1D SHISA5 TUBB2A DEPTOR DKK1 RAB9A CDC50B MSC CFB SSR1 PSG2 SLPI ADAMTS5 EBI3 VAV3 MAOB RAI14 NAA38 GPC3 CIAO2B MRPL4 ARHGAP24 CISD1 ARL4A AXL PALM LMO4 HSPA6 RPL23 ACAT1 ITGA1 BACE2 LTBP4 MMP11 EIF3D LIMCH1 SLC5A6 DHRS3 LAMC3 BICC1 GUCY1A2 GNAS EXTL2 COL3A1 PSG3 S100A11 RPS24 CAV2 RAB2A TMEM230 ANGPTL1 MLEC TENM3 IRF7 MME N4BP3 PRDX4 NNMT NELFCD SPOCK1 ESAM NDP FBLN5 TMEM37 FNDC3B PYCR1 NPR1 ASRGL1 MYH11 CXCL16 LYPLA1 COTL1 SERPINB6 PPP1R14B C1GALT1 SORBS2 LPAR6 CLDN3 KDELR1 ITIH5 AIF1L COMMD1 TPI1 CD36 HSPB1 NDUFS8 VCP CAPNS1 GNG5 AVPI1 TNFAIP2 SH2D4A PIR CROT CCNDBP1 BABAM1 SLC66A3 SERPINB9 FILIP1 ABLIM1 ANTXR1 RPS20 APOL1 CAVIN2 SNTB2 MYH9 MBNL3 PCYOX1 ISG15 GRAMD2B TGFBR3L SNCG CALM2 DUSP2 GALNT3 LARGE2 VEGFA NFIA CES1 PGLS BTG1 PSG11 PDK4 IGF2BP3 COL5A2 PLSCR1 NIBAN2 PTEN SP6 PIP5K1C TRMT44 AGA COASY B3GAT3 CD163 MAP1A CIB1 ERP29 EFEMP1 CKB RBMS1 AP2A1 KLF2 SOAT1 SKP2 ID1 MRPL24 PTP4A1 FHL2 CLIC2 FOXO4 WTAP PDGFRA KIF1C EPCAM HPGD PCOLCE2 SLC7A8 SGMS2 TFAP2A MRPL12 TIMP3 GPBAR1 MPP1 MCC TLE5 ZNF706 DLK1 APOA1 SGCE RBPMS WIPI1 SH3BP5 RGCC PROS1 PLA2G2A BCAM CD3D DNAJC15 PAPPA LTAP1 NDUFA10 GPX4 MEF2C ANP32A PLK3 IFT25 PTK2 DST ARHGEF16 CLEC14A PSMA1 LAPTM4B ACTA2 COL4A1 IL10RB CLEC2B DEGS1 RSPO3 ORMDL2 UQCRQ COX5B PRAF2 EPS8L1 PITX2 ING1 PILRA PRNP TIMP2 RTL8C SERINC2 GPR146 ACSL4 WFDC2 ENAH TRIP10 ITGB8 SNX4 NR1D1 F2RL3 DYNLT3 CHST7 DLG1 CDH13 PRCP MLF2 TKT TPST1 PKP2 PDPN MYL12A CTSH NICOL1 SERF2 GRB7 FKBP10 RPL6 CALD1 SLC25A5 DCPH1 SEMA6A MUC15 SNX2 COL1A2 TEX10 PARD6B RPS15 P2RY6 EIF4A2 PKIB DES RTN4 RPS11 JMJD1C PTX3 MYO6 BMP2 MGST1 THBD HSBP1L1 MMP15 SEMA3A PARM1 AEBP1 SEPTIN10 CTNNB1 NSG1 KRT19 PRG2 FKBP8 LIMK2 LDHA SLC44A4 AGL DYNLRB1 TIPARP GRINA TMC4 PRKAG2 ALDH1A2 SWAP70 CA12 RAC1 TLK1 DHRS7 CD52 CHST3 NDUFC1 ACADVL PFDN1 PFN1 TCEAL9 PID1 QSOX1 PUDP BET1 TFF3 MYL9 B4GALT7 HLA-DRA H2AC6 RRAD CLEC1A SPI1 MAP4 CARHSP1 RAMP1 LGR5 TGFB2 ABHD11 C12orf75 IFI27L1 PSG9 NAMPT WASHC3 FHL1 SNX21 ITPR3 MRPL33 CTSB GABARAPL2 ALG3 GFUS SSBP1 HES2 CMC1 COLEC11 RDH10 ATP5MC3 ERGIC2 GPR160 MACC1 ENO2 CTSS SYNE1 MMP24OS GSN TMEM258 F10 HLA-G JAG1 LAMC2 LAMTOR2 MEX3D COL4A5 CANX RAB38 TUBB6 VKORC1 EI24 GTSF1 PTN MORF4L1 FKBP11 GIMAP7 ST3GAL5 OPN3 PGAP6 CRIP2 SLC22A11 LY6K YIPF3 NDUFB1 FLOT1 KRT18 PGK1 CRYAB THBS1 RPL18 RERG NCOA3 EPB41L3 IL1R2 CITED2 OGN TMEM150A NDUFA5 SQOR ELN CAPG WSB1 FLT1 ATOX1 PXDC1 CD74 MAP3K13 SLC43A2 IGFBP4 SLC39A14 VPS29 NCOA7 SGCB PDIA6 RANBP1 EZR ECE1 WASF2 SLC7A1 AQP9 CAPN1 APOLD1 ANKRD37 EGFR CD200 RPL27 IGFBP3 F3 FNDC4 ADI1 MYORG CCT5 EMP3 POSTN RHOQ SLC11A1 RPL15 MT1F IGFBP6 ADGRD1 ADGRG1 MORF4L2 MYDGF SDC2 TNNI2 NDUFA6 ST6GALNAC2 LYVE1 LCN2 PODNL1 NFE2L1 CCND3 ANG CXCL8 VCAN TNKS2 PIGT F2RL1 CSTB CHST14 HMGB3 EPS8L2 ERO1A TNFRSF10B CYP2J2 MT2A RPL13A PDLIM5 ENO1 DMTN MDK CFI C1orf162 IL32 PSMB5 RNF43 TFPI2 PLOD2 ISL1 YBX3 TMEM179B MXRA8 EHD2 NR2F2 IFITM2 CCN1 GFPT1 APEH EPHX2 HMGB2 RPL23A POLR2F PGM1 CXCL3 CARD16 F11R CDIPT S100A12 SCPEP1 LMOD1 ARMCX1 GALNT1 FAM89A ANXA6 CYBRD1 GRAMD2A BOK RNASET2 OST4 VWA1 BCL2A1 CLN5 HLA-A MTUS1 ANXA5 CYP11A1 PTGES PEA15 CHEK2 LSM7 TMEM140 FGL2 GPR34 AP2B1 PFKP RER1 RPL37A MAP7D2 RPL21 FXYD1 CRIP1 UBASH3B TXNDC15 TCAF1 ATP1A1 SMIM14 COXFA4L2 S1PR1 TFPI CYBA GPX3 OPTN PBX1 BMP4 SEMA4C SLC75A1 APOD NR2F1 MGP PLCD3 C5orf15 TMOD3 SEPTIN2 ATP5IF1 RGS10 SFN CYB5B KLF5 LSM3 CDYL GZMB ATP5F1A SLC6A2 STEAP3 ASPN PODXL SMS SPARC FCGRT IFNGR2 PLAC9 KALRN PRR15 HLA-DQB1 PTBP3 TMEM219 CD9 LPAR1 IFITM3 S100A13 ADAMTS4 SMPD1 GFPT2 DDOST YWHAE LAMA5 PDIA5 AFDN HSPA1A ALPP BAD P3H1 PERP EIF4EBP1 DSC2 IGF2 TTC3 C3 COX17 TPBG GNG12 NFIC RHOC RPS14 GJA4 SLC19A1 VPS35 SETD7 CYB5R3 RASD1 CD46 HTR2B NECTIN2 ARL15 ECHS1 VCF1 SH3D19 DAD1 AMOTL2 CLTB GLO1 CERCAM MMP14 CNN3 HAPLN1 NR4A1 PISD SEC61A1 CTNNA1 ETHE1 CLDN7 CCDC80 MET VAMP8 EXT2 SIL1 IRF6 BIN1 PDCD5 PTTG1IP LRATD2 SFTA2 FDFT1 NOL3 SLC25A29 LDLR OMD GBA1 TMEM59 TM9SF2 ADH5 ROCK2 CD34 ZNF503 JAM2 PALLD ERVH48-1 ERBB2 TMEM256 PAMR1 ENDOG SRD5A3 SYNPO2 FABP5 PLCL2 TMX3 KDR SIAH1 UQCR11 HOXD8 SH3GLB2 PRKAR1A TMEM167A ARID3A GLDC HDLBP GSDMD THOC6 SORBS3 EVA1A ZCCHC24 HIBADH PHLDB2 WFDC1 RASSF6 GAA ANPEP UCK2 RAB34 SARS1 PRKCSH PAM SLC52A1 HNRNPA2B1 VCL PGRMC1 ARL6IP1 TBX3 OS9 RPL36AL TMED1 GNAI1 SCARA5 JUNB APLP2 NDRG1 HK2 ATP6AP2 MGLL C1QA RND3 THAP2 SOX4 MSRB3 GJA1 TRIM29 S100P GIMAP1 TMED9 MARCHF2 LTN1 GALK1 SIPA1L2 ENPP1 INSIG2 SLC29A1 PEG10 RAI2 ATRAID TSPAN4 WDR45 TM4SF18 ARID5B AP2S1 FLOT2 LSM4 CLDN1 ERICH1 HTRA1 FRMD6 BLCAP THOC7 WARS1 FAAP20 TNFRSF14 ACKR3 COMTD1 CRYBG1 GDPD3 TRIO CREB3L2 F2R EMX2 ID3 SEMA3D TSC22D1 NFKBIZ MFAP5 CCND1 DBN1 SMDT1 BANF1 GPM6A RAB18 CD68 CXCL14 TCF7L2 CHCHD1 FTL LGMN KLRB1 HNRNPH3 RPS15A FCGR3A ICAM2 PPP1R7 MGST3 RIMKLB HSPB6 FUCA1 PMP22 PNRC1 SMIM22 MCAM POLR2L THY1 RPS13 RPS29 OSR2 MAN1A1 STAB1 ANKRD13A UAP1 CRISPLD2 CD83 COL5A1 PRUNE2 CTNNAL1 SLC29A3 HSPA12B GNB2 ASPSCR1 EDN1 C5AR1 RPS26 PAWR RAB11A CRIM1 EID1 FOXO1 FBN2 ANXA7 HLA-DPA1 COL21A1 CD58 ATOH8 YBX1 MFAP2 TCF21 MMP23B CYB5R1 PYGL GIMAP5 ECI2 PAPSS2 RPL22 RIPOR1 UGCG CRH CFL1 RPS2 SLC2A1 CMTM8 SGPP1 PGRMC2 GLB1L2 RCN2 COL17A1 LEPR ADM PPDPF RPL35A CXCL2 CD99 SSB NUAK2 FMR1 AHNAK2 CYRIB RGS16 ENTPD1 MFSD2A ERG28 RRBP1 STXBP2 HADHA ATP6V0E1 CGA C1QC AADACL2 RPL32 GNG4 IMPDH2 MUC1 SLC25A3 ITGA5 PPP2R1A MX1 XAGE3 CALU MVP CFH TGFBR1 MRPL13 DDX60L FBN1 CHPF COL18A1 NUDT16 MMRN1 IL1R1 LGALS14 PIK3CB RNF13 CRTAP CADM3 LAMB3 GNA12 ATF3 CD82 CD47 CKAP4 IER3 PDLIM3 VTN RBP4 GPRC5A LAIR2 ANTXR2 NOTUM GLRX MAPK7 DGKZ TP53I13 MS4A4A SEM1 ORAI3 COL6A1 IL6 RAMP3 CSF2RB GABRP GGT5 OSMR TENT5A TMEM150C MTX2 CLIC4 GGH LAMC1 HLA-DMA ADGRL4 HES4 RASGRF2 FSTL3 TMEM176B FNDC3A COPZ2 LGALS9 CD63 DYNLT1 MPP7 RPL39 DAG1 CALCRL AP2M1 KCNK6 RARRES2 EIF5A TUBA3E PSG6 TEAD3 PNP SEC61G SPSB1 CYSTM1 BDH2 CSF1 SERPINA1 C1orf21 TNXB COXFA4L3 ST3GAL4 LRPAP1 LY6E NDFIP1 CFDP1 INAFM1 ADRA2C MSN SIGLEC6 SLC2A4RG RASA1 CALR GAL UTRN SELENOW CSH2 HSPB8 RAB3IP ADAM15 USP14 HPCAL1 CYP4B1 NDUFS7 MAOA RAB7A FAM174B H1-10 PARK7 OAT PNKD CKS1B CSF2RA ATP2B4 BZW2 RPS5 NUCB1 NMRAL1 TUBA1A RPS28 CCT7
